Gene lists read by software from the paper's tables and supplementary files (Rummagene). Names were converted to human gene symbols, whatever the organism studied; row order is not kept.

Genes (18): BAZ1B BCL10 CDKL5 CFP CSK EPHB6 IFNAR2 IKZF2 KIR2DL4 MAPK3 PDPK1 PRKCA RPS6KA5 STK24 TAOK2 TAP2 TIGIT VRK3
Column: cancers-14-05806.nxml--Subgroups
Caption: increase odds of having partial remission after anti-PD-L1+chemotherapy treatment versus progressive disease after chemotherapy (**Table 1**)  Significant predictors that increase odds of partial remission after anti-PD-L1+chemotherapy identified by our informatics pipelineChemotherapy (Yes) TMB (High)PDPK1Chemotherapy (Yes) TMB (Low)TAOK2Chemotherapy (Yes) Relapse Status (Disease Free)CFPVRK3Chemotherapy (Yes) Relapse Status (Recurred)BAZ1BChemotherapy (Yes) Tumor Cellularity (High)KIR2DL4MAPK3STK24Chemotherapy (Yes) Tumor Cellularity (Low)CSKTAP2TIGITChemotherapy (Yes) Menopausal Status (Pre)BCL10PRKCAEPHB6IFNAR2Chemotherapy (Yes) Menopausal Status (Post)RPS6KA5IKZF2Chemotherapy (Yes) Tumor Stage (I)Chemotherapy (Yes) Tumor Stage (II)Chemotherapy (Yes) Tumor Stage (III)CDKL5

Paper: PMC9735620
